Paper: PMC4151249
Gene lists read by software from the paper's tables and supplementary files (Rummagene). Names were converted to human gene symbols, whatever the organism studied; row order is not kept.

Column: v1.xml-Table_1-Unnamed_0
Genes (7): KLF10, KLF13, KLF14, KLF15, KLF16, KLF7, KLF8
